Gene lists read by software from the paper's tables and supplementary files (Rummagene). Names were converted to human gene symbols, whatever the organism studied; row order is not kept.

Genes (1987): AAAS, AAGAB, AASDHPPT, ABCA10, ABCA13, ABCA5, ABCA9, ABCB1, ABCD1, ABCD3, ABCE1, ABHD10, ABHD11, ABI2, ABI3BP, ABL1, ABRAXAS2, ACAA2, ACACB, ACAD8, ACAD9, ACADL, ACADM, ACAT2, ACER3, ACLY, ACO2, ACOT12, ACOT13, ACOT8, ACR, ACSL5, ACSS3, ACTA2, ACTL6A, ACTN1, ACTR2, ACTR3, ACTR8, ACVR1C, ADAM10, ADAM28, ADAM32, ADAMTS6, ADAMTS9, ADAP1, ADCY4, ADGRG5, ADH5, ADK, ADSL, ADSS1, AEN, AGBL5, AGMAT, AHCY, AHSA1, AIFM1, AIMP2, AK2, AK3, AK4, AKT1, AKTIP, ALAS1, ALDH16A1, ALDH18A1, ALDH1B1, ALDH7A1, ALG1, ALG3, ALG8, ALG9, ALOX15B, ALYREF, ANAPC15, ANAPC5, ANAPC7, ANK3, ANKAR, ANKMY2, ANKRD42, ANKRD6, ANLN, ANOS1, ANP32D, ANXA2, ANXA3, AP1AR, AP1B1, AP2M1, AP2S1, AP3M1, AP5M1, APBA2, APEX1, APH1A, API5, APLP2, APOL3, APOL4, APOO, APPL2, APRT, AQR, ARAP2, AREG, ARFGEF3, ARG2, ARHGAP10, ARHGAP11A, ARHGAP11B, ARHGAP18, ARHGAP20, ARHGAP35, ARID1B, ARID5A, ARL4A, ARL6IP6, ARL8B, ARMC10, ARMC6, ARMCX2, ARMCX4, ARPC3, ARRDC2, ASAP2, ASCC3, ASCL4, ASF1B, ASH2L, ASPM, ATAD2, ATAD5, ATG10, ATG3, ATG4B, ATIC, ATP13A1, ATP13A2, ATP5F1A, ATP5F1B, ATP5F1C, ATP5MC1, ATP5ME, ATP5MJ, ATP5MK, ATP5PB, ATP5PD, ATP5PF, ATP6V0A2, ATP6V0B, ATP7B, ATXN10, AUNIP, AURKA, AVL9, B3GALT1, B3GAT3, B4GALT2, BABAM1, BACE1, BAG1, BAG4, BANF1, BAX, BCAR3, BCAT1, BCAT2, BCCIP, BCL2, BCL3, BCL9L, BCS1L, BDH1, BEGAIN, BEND6, BEX5, BFAR, BHLHE41, BICC1, BID, BLM, BLMH, BLTP2, BLTP3A, BMAL2, BMP1, BMP2K, BMP4, BMP6, BOD1, BOP1, BRCA1, BRIP1, BRIX1, BRPF1, BTBD1, BTK, BUB1, BUB3, BYSL, C12orf75, C18orf21, C1D, C1QBP, C1orf174, C1orf21, C1orf54, C3orf80, C4orf46, C5orf22, C5orf34, C9orf152, CABLES1, CACNA1D, CACNA1F, CACYBP, CAD, CADM2, CADPS2, CALU, CAMK2D, CAMKMT, CAND1, CAPNS1, CASP8AP2, CATSPERE, CBFB, CBX3, CBX7, CCDC102B, CCDC167, CCDC42, CCDC43, CCDC6, CCDC77, CCL5, CCNA2, CCNB2, CCNE1, CCNE2, CCNG1, CCP110, CCR9, CCT2, CCT5, CCT6A, CCT7, CCT8, CD33, CD36, CD93, CDC123, CDC14B, CDC20, CDC23, CDC25A, CDC25C, CDC34, CDC42EP3, CDC45, CDC6, CDC7, CDCA4, CDCA5, CDCA7, CDCA8, CDH2, CDH9, CDK1, CDK2, CDK4, CDK6, CDK8, CDKL5, CDKN1A, CDKN3, CDNF, CDT1, CEACAM21, CEACAM4, CEBPB, CEMIP2, CENPH, CENPK, CENPL, CENPM, CENPN, CENPO, CENPP, CENPQ, CENPU, CEP192, CEP295, CEP55, CEP78, CEP97, CES4A, CFAP210, CFAP70, CFAP91, CFB, CHAF1A, CHAF1B, CHCHD1, CHCHD3, CHCHD7, CHEK1, CHMP1B, CHMP4C, CHRDL1, CHST10, CIAPIN1, CIBAR1, CIP2A, CISD2, CIT, CKAP2, CKAP2L, CKS1B, CKS2, CLCN7, CLDN7, CLIC1, CLIC6, CLIP4, CLN3, CLNK, CLPX, CLSPN, CLUH, CMC2, CMIP, CMTM7, CNKSR1, CNOT11, CNOT6L, CNOT8, CNTN1, COA6, COASY, COG4, COL24A1, COLEC12, COLGALT1, COMMD1, COMT, COPE, COPG1, COPS3, COPS4, COPS5, COPS7B, COPS9, COQ4, COQ5, COQ9, CORO1A, COTL1, COX10, COX18, COX5A, COX5B, COX6A1, COX6B1, COX7A2, COX7B, COX8A, CPA3, CPAP, CPED1, CPNE5, CPSF2, CPSF3, CPSF4, CPSF7, CPVL, CR1, CRELD1, CREM, CRIM1, CRIP1, CRYGD, CSE1L, CSNK2A3, CSTF2, CSTF3, CSTPP1, CTCF, CTDSPL2, CTPS1, CTSC, CWF19L2, CXCL2, CXXC1, CXorf38, CYB5B, CYBRD1, CYC1, CYP2B6, CYP2R1, CYP2S1, CYRIB, CYSTM1, CYTH3, DACH1, DACT1, DAD1, DARS1, DAXX, DAZAP1, DBNL, DCAF12, DCAF15, DCAF17, DCAF7, DCK, DCLRE1A, DCLRE1B, DCN, DCPS, DCSTAMP, DCTN5, DCTPP1, DCUN1D3, DCUN1D5, DDB1, DDB2, DDIAS, DDX1, DDX19A, DDX19B, DDX52, DDX56, DEAF1, DEFB129, DEK, DENND2C, DENND5B, DEPDC1, DEPDC1B, DEPP1, DESI2, DFFB, DGUOK, DHCR24, DHFR, DHRS13, DHX15, DHX32, DHX57, DHX9, DIAPH3, DIRAS3, DKC1, DLAT, DLK1, DMKN, DNA2, DNAAF5, DNAH10, DNAH6, DNAJA3, DNAJC11, DNAJC12, DNAJC15, DNAJC6, DNAJC9, DNHD1, DNM1L, DNMT1, DNMT3B, DNPH1, DNTT, DNTTIP1, DNTTIP2, DOCK7, DOK1, DOK5, DOLPP1, DONSON, DOP1B, DPAGT1, DPCD, DPF1, DPH2, DPM2, DPP10, DPP3, DPY19L3, DPY30, DPYSL3, DR1, DRAP1, DRC11, DRC8, DRG1, DROSHA, DSCC1, DSN1, DTD1, DTL, DTYMK, DUS1L, DUSP12, DUT, DYNC2I2, DYNLL1, DYNLT5, DYRK3, E2F1, E2F2, E2F3, E2F7, E2F8, EBF1, EBF4, EBNA1BP2, ECHDC2, EEFSEC, EFCAB14, EFTUD2, EI24, EIF2AK1, EIF2B3, EIF2S1, EIF4EBP1, EIF6, EIPR1, ELAVL1, ELFN1, ELK4, ELOC, ELOVL1, ELOVL6, ELP6, EMC1, EMC4, EMC7, EMCN, EME1, EML4, EML5, EMP1, ENDOD1, ENO1, ENOPH1, ENTPD5, ENTR1, ENY2, EOLA1, EOLA2, EPB41L2, EPB41L3, ERAL1, ERCC2, ERCC8, ERH, ERI3, ERICH1, ESCO2, ESYT1, ETFA, ETV3, EVA1C, EXO1, EXO5, EXOC5, EXOC6, EXOC8, EXOSC1, EXOSC8, EXOSC9, EXTL2, EZH2, F5, FADS1, FADS2, FAHD2A, FAM110B, FAM111A, FAM111B, FAM133A, FAM174B, FAM216A, FAM234A, FAM78A, FANCA, FANCB, FANCD2, FANCE, FANCF, FANCG, FANCI, FAR1, FARSA, FARSB, FASTKD1, FAT4, FBXO22, FBXO4, FBXO45, FBXO5, FCF1, FCMR, FDFT1, FDPS, FEN1, FERMT3, FERRY3, FGF7, FGF9, FGR, FH, FHIP1A, FIBP, FIGN, FIRRM, FKBP4, FKBP7, FLNB, FLT3, FN3KRP, FOXM1, FOXO1, FOXO3, FOXRED1, FRG1, FRRS1, FRY, FTH1, FTSJ1, FUCA2, FUNDC1, G6PC3, GAB3, GABARAPL1, GANAB, GARIN1A, GARS1, GART, GAS2, GAS7, GASK1B, GATA3, GATAD2A, GATB, GCAT, GCDH, GCFC2, GDAP1, GEMIN4, GEMIN5, GEN1, GET3, GFM2, GFOD1, GFUS, GGCT, GGH, GHR, GIMAP4, GIMAP8, GINS1, GINS2, GINS3, GINS4, GIPC2, GLE1, GLI2, GLI3, GLIS3, GMCL1, GMDS, GMNN, GMPR, GMPS, GNG5, GNPAT, GNPNAT1, GNPTAB, GORASP2, GOT1, GPATCH4, GPD2, GPI, GPN3, GPR180, GPR21, GPRASP1, GPRIN3, GPS1, GPX1, GPX7, GRB10, GRPEL1, GRPEL2, GRSF1, GSR, GSS, GSTCD, GSTM3, GTF2A2, GTF2H3, GTF2H4, GTF2I, GTF3A, GTF3C2, GTF3C4, GTF3C5, GTF3C6, GUF1, GUSB, H2AZ1, H2BC21, H2BC9, H3C11, H3C2, H3C7, H3C8, H4C14, H6PD, HACD1, HACD2, HACD3, HAS2, HASPIN, HAT1, HAUS1, HAUS2, HAUS6, HAVCR2, HCST, HDAC1, HDAC2, HDDC2, HDIP1, HEATR3, HECA, HELLS, HIGD1A, HIGD2A, HIKESHI, HILPDA, HIRIP3, HK2, HLCS, HLTF, HM13, HMG20A, HMGA2, HMGB2, HMGN3, HMGN4, HMOX2, HNRNPAB, HNRNPF, HNRNPR, HOMER2, HOXA2, HOXA3, HPF1, HPGDS, HPRT1, HROB, HS2ST1, HSBP1, HSD17B10, HSD17B12, HSD17B3, HSPA14, HSPA4, HSPD1, HYCC1, HYKK, IARS1, ICMT, ICOS, IDE, IDH2, IDH3B, IER3IP1, IFNL3, IFRD2, IFT25, IFT52, IGF1, IGF1R, IL12RB2, IL15, IL1RAP, ILDR1, ILF2, IMMT, IMPACT, INPPL1, INTS13, INTS2, INTS7, INTU, IPO13, IPO4, IPO5, IPO9, IQCB1, IQSEC3, IRAK1BP1, IRAK3, ITGB1BP1, ITGB2, ITGB3, ITGB3BP, ITGB8, ITPR3, JADE3, JAG1, JAKMIP2, JCAD, JKAMP, JPT2, JTB, KARS1, KBTBD2, KCNA3, KCNJ8, KCNK5, KCNQ5, KCNT2, KCTD11, KCTD5, KCTD6, KDM1B, KDM6B, KEAP1, KHSRP, KIAA1191, KIAA1586, KIAA1958, KIF11, KIF15, KIF18A, KIF24, KIF2C, KIF3C, KIF4A, KIFC1, KIZ, KLF13, KLF2, KLF4, KLF5, KLHDC3, KLHL3, KLHL32, KLHL42, KLRG1, KMT2A, KNL1, KNSTRN, KNTC1, KRT25, KRTCAP2, L3MBTL3, L3MBTL4, LAG3, LAGE3, LAMC2, LAMTOR2, LANCL1, LARGE1, LARP4, LARP4B, LARS1, LARS2, LAS1L, LAT2, LCLAT1, LCORL, LDHB, LEKR1, LEO1, LFNG, LGALS1, LIG1, LIG3, LIMCH1, LIN52, LIN54, LIN7A, LINS1, LIPN, LLPH, LMNB1, LNX2, LOXL4, LPAR1, LRAT, LRCH2, LRP1B, LRP2BP, LRP8, LRPPRC, LRRC23, LRRC40, LRRC42, LRRC75A, LRRCC1, LRRFIP1, LRRK2, LSM1, LSM12, LSM3, LSM5, LSM7, LTBP4, LY6E, LYAR, LYPD6B, LYPLA1, LYRM4, LYZ, MACROH2A1, MAD2L1, MAFG, MAGI2, MAK16, MAL, MAL2, MAMDC2, MAML2, MAN1A1, MAP3K3, MAP3K9, MAP4K4, MAP7D1, MAP9, MAPRE3, MARF1, MASTL, MATCAP1, MATK, MAZ, MBD4, MBNL3, MBOAT2, MCCC2, MCM10, MCM2, MCM3, MCM4, MCM5, MCM6, MCM8, MCM9, MCMBP, MCOLN3, MCTS1, MCU, MCUB, MCUR1, MDH1, MDH2, MDM2, ME2, MEA1, MECOM, MECR, MED24, MED8, MEF2A, MELK, MEMO1, MEN1, METAP1, METTL13, METTL24, METTL2B, MEX3B, MFAP3L, MFAP4, MFAP5, MFNG, MGA, MGME1, MGP, MIB1, MICAL2, MID2, MIDN, MIF, MINPP1, MIOS, MIPOL1, MIS18A, MIX23, MKS1, MLEC, MLH1, MLLT11, MLLT6, MMD, MMP15, MMS19, MMS22L, MMUT, MND1, MNS1, MORN2, MPC1, MPDU1, MPDZ, MPIG6B, MRPL1, MRPL12, MRPL13, MRPL15, MRPL17, MRPL18, MRPL2, MRPL20, MRPL3, MRPL30, MRPL35, MRPL36, MRPL37, MRPL39, MRPL46, MRPL48, MRPL51, MRPL52, MRPL58, MRPL9, MRPS10, MRPS11, MRPS14, MRPS15, MRPS16, MRPS18A, MRPS18B, MRPS23, MRPS30, MRPS34, MRPS35, MRRF, MRTO4, MSH2, MSH6, MSMO1, MTA2, MTA3, MTBP, MTCH2, MTERF3, MTF2, MTFR1, MTFR2, MTG1, MTHFD1, MTHFD2, MTMR2, MTOR, MUC20, MYBL1, MYBL2, MYC, MYG1, MYO19, MYO1F, MYO1G, MYOM2, NAA10, NAA15, NAA20, NAA38, NAA50, NAALADL2, NADK, NAE1, NAMPT, NANOGP8, NAP1L2, NAT10, NAV2, NCAPD3, NCAPG, NCAPH, NCBP1, NCF4, NCKAP1, NDC1, NDC80, NDUFA12, NDUFA2, NDUFA3, NDUFA6, NDUFA7, NDUFA8, NDUFA9, NDUFAB1, NDUFAF4, NDUFB11, NDUFB3, NDUFB6, NDUFB8, NDUFB9, NDUFS2, NDUFS4, NDUFS8, NDUFV1, NDUFV3, NEGR1, NEIL3, NELFCD, NEMP1, NET1, NFIL3, NGRN, NHLRC2, NHP2, NIFK, NINJ1, NIP7, NIPSNAP3A, NKAPD1, NKX3-1, NLGN1, NLK, NLN, NME5, NMI, NMRAL1, NMT1, NNT, NOAZFP, NOC2L, NOL11, NOL6, NOL9, NOP10, NOP58, NPEPPS, NPR2, NQO1, NQO2, NR2C2AP, NR3C2, NRGN, NRM, NRROS, NSL1, NSUN7, NT5DC2, NT5DC3, NTAQ1, NUDCD2, NUDT5, NUF2, NUP107, NUP155, NUP160, NUP188, NUP205, NUP210, NUP43, NUP54, NUP85, NUP93, NUSAP1, NUTF2, NXT2, OBSCN, OGG1, OIP5, OLFML2A, OPN3, OR3A2, OR51B4, OR52H1, OR52N2, OR52N4, OR56B1, OR8A1, ORAI1, ORC1, ORC6, OSGEP, OSTC, OTOGL, OTUB1, OTUD6B, P2RY13, P2RY4, P3H1, PA2G4, PABPC5, PACC1, PAICS, PAIP1, PAK1IP1, PALB2, PALLD, PAM, PAQR4, PARD3, PARK7, PARN, PARP1, PARPBP, PARVB, PASK, PATJ, PCBP1, PCCB, PCDH17, PCDH9, PCDHB4, PCGF6, PCLAF, PCMT1, PCNA, PCSK5, PCTP, PDCD10, PDCD11, PDCD1LG2, PDCL3, PDE10A, PDE1C, PDE4B, PDE4DIP, PDE6D, PDE6H, PDK1, PDK4, PDLIM1, PDSS1, PDZK1IP1, PDZRN4, PERP, PES1, PFAS, PFDN6, PFN1, PGLS, PGM2, PGM5, PGRMC1, PHB1, PHB2, PHF19, PHF6, PHYH, PI4K2B, PIEZO2, PIGS, PIGU, PIGW, PIGX, PIK3IP1, PIK3R6, PIM3, PIP4K2A, PIP5K1A, PIPOX, PITPNC1, PKIB, PKMYT1, PKN3, PKP2, PLA2R1, PLAC1, PLAG1, PLAU, PLCL1, PLCXD1, PLD2, PLEC, PLEK, PLEKHA1, PLEKHG4, PLEKHH2, PLGRKT, PLK4, PLP2, PLPPR2, PLSCR4, PLTP, PM20D2, PMS1, PNMA1, PNPT1, POC1A, POGLUT2, POLA1, POLA2, POLD1, POLD3, POLDIP2, POLE, POLE2, POLQ, POLR1B, POLR1F, POLR1H, POLR2D, POLR2E, POLR2F, POLR2G, POLR2H, POLR2L, POLR3B, POMK, POMP, POMT2, POP1, PPARD, PPAT, PPFIBP2, PPIF, PPIH, PPIL1, PPM1G, PPME1, PPP1CA, PPP1CB, PPP1CC, PPP1R3B, PPP1R8, PPP2R3A, PPP3CA, PPP5C, PPP6R1, PRC1, PRDM11, PRDM16, PRDM2, PRDX3, PRDX4, PRDX5, PREB, PRELID1, PREPL, PRG4, PRIM1, PRIM2, PRKAA2, PRKD1, PRKDC, PRKRA, PRMT1, PRMT3, PRMT5, PRMT7, PRNP, PRORP, PRPF19, PRPF40A, PRR11, PRR3, PRSS2, PRSS57, PRXL2B, PSD4, PSMA1, PSMA2, PSMA4, PSMA6, PSMB2, PSMB3, PSMB5, PSMC5, PSMD1, PSMD10, PSMD14, PSMD3, PSMD4, PSMD7, PSMD8, PSME2, PSME3, PSMG1, PSMG2, PSTPIP2, PTBP1, PTBP3, PTCHD3, PTDSS1, PTDSS2, PTGER4, PTGES2, PTPA, PTPDC1, PTPN11, PTPN7, PTPN9, PTPRD, PTRHD1, PTS, PTTG1, PTTG1IP, PUM3, PUS7, PUS7L, PXMP2, PYGO2, QPRT, QRSL1, QSER1, QTRT2, R3HDM1, RAB10, RAB11A, RAB11FIP5, RAB31, RABEPK, RABGAP1, RACGAP1, RAD1, RAD18, RAD23B, RAD51, RAD51AP1, RAD51C, RAD54L, RADX, RALB, RAN, RANBP1, RANBP17, RANBP2, RAP1GDS1, RASGRP4, RASSF6, RASSF9, RB1, RBBP4, RBBP7, RBBP8, RBL1, RBX1, RCC2, RCN2, RDH13, RELA, RFC2, RFC3, RFC4, RFC5, RFWD3, RFXANK, RHOG, RHOQ, RIC3, RIN2, RIOK2, RIPK3, RMI1, RNASEH2A, RNF11, RNF130, RNF144A, RNF148, RNF180, RNF8, RNFT1, RNGTT, ROGDI, ROMO1, RORA, RPA2, RPAP3, RPE, RPF2, RPL26L1, RPN1, RPP30, RPP40, RPRD1A, RPS19BP1, RPS6KA1, RPS6KA6, RPSA2, RPUSD3, RRAS, RRM1, RRM2, RSU1, RTL5, RUNDC3B, RUNX1T1, RUNX2, RUVBL1, RUVBL2, RWDD4, RXFP1, S100A10, S100A16, SAAL1, SACK1A, SAE1, SAMM50, SARS2, SASS6, SCAMP1, SCAP, SCCPDH, SCD, SCFD2, SCG5, SCN3A, SCO1, SDAD1, SDHAF3, SDHB, SDHC, SDSL, SEH1L, SELENOI, SELENOM, SELENOP, SELP, SELPLG, SEMA6A, SEMA6D, SENP1, SEPTIN11, SEPTIN4, SEPTIN8, SERBP1, SERTAD1, SETBP1, SF3A3, SF3B3, SF3B6, SGCZ, SGIP1, SGMS2, SGO1, SGSH, SGTA, SH2D1A, SH3BP1, SH3BP4, SH3BP5, SHCBP1, SHMT2, SHQ1, SIKE1, SINHCAF, SIRAL1, SKA1, SKA2, SKA3, SKI, SKP2, SLBP, SLC12A7, SLC16A7, SLC19A1, SLC1A5, SLC20A2, SLC25A11, SLC25A15, SLC25A17, SLC25A19, SLC25A20, SLC25A39, SLC25A5, SLC25A51, SLC27A2, SLC27A4, SLC27A6, SLC29A1, SLC30A4, SLC30A9, SLC31A1, SLC35A4, SLC35B1, SLC35B4, SLC35F5, SLC37A4, SLC38A5, SLC39A11, SLC39A14, SLC39A3, SLC39A9, SLC3A2, SLC44A5, SLC45A3, SLC4A4, SLC4A5, SLC4A7, SLC5A5, SLC5A6, SLC68A1, SLC7A1, SLC7A5, SLC7A7, SLCO1B3, SLF1, SLFN11, SLFN13, SLIRP, SLITRK5, SLX9, SMAD2, SMARCAD1, SMARCB1, SMC2, SMC3, SMG5, SMG7, SMG9, SMIM19, SMIM7, SMPD4, SMS, SMYD2, SMYD5, SNED1, SNRK, SNRNP25, SNRNP27, SNRNP40, SNRPA, SNRPB, SNRPB2, SNRPC, SNRPD1, SNRPE, SNRPG, SNUPN, SNX25, SNX4, SNX5, SNX9, SOCS3, SORD, SOS1, SPA17, SPACA6, SPAG17, SPAG7, SPARC, SPATA17, SPATA31G1, SPATA45, SPATS2, SPC24, SPC25, SPCS2, SPDL1, SPECC1, SPEF2, SPMIP4, SPNS1, SPRTN, SRD5A3, SRM, SRP72, SRP9, SRPK1, SRPRB, SRPX, SRSF1, SRSF10, SSBP3, SSPN, SSR1, SSRP1, ST18, ST3GAL4, ST6GAL2, ST8SIA1, STAMBP, STAP1, STARD10, STARD7, STEAP2, STIL, STIP1, STK39, STOML2, STON2, STOX2, STPG2, STRADB, STT3A, STX3, SUB1, SUCLA2, SUCLG1, SULF1, SUMO1, SUPT16H, SUPT3H, SUSD1, SUV39H1, SUV39H2, SUZ12, SVIL, SYCE2, SYDE1, TAF2, TAF5, TAF6L, TAFA2, TAMALIN, TAMM41, TARP, TARS1, TARS3, TAS2R41, TAS2R60, TBC1D12, TBC1D14, TBCA, TBCB, TBCE, TBCEL, TBP, TCEAL2, TCEAL9, TCF19, TCP1, TDP1, TDRP, TEX10, TEX30, TFAP4, TFB2M, TFCP2, TFDP1, TGDS, TGFB1, TGS1, THNSL2, THOC6, THOC7, THOP1, THUMPD2, TIAM1, TICRR, TIMELESS, TIMM17B, TIMM21, TIMM50, TIMM8B, TIMP1, TINF2, TIPIN, TIPRL, TK1, TKT, TLCD5, TLE4, TM7SF3, TMA16, TMA7, TMCO1, TMEM106C, TMEM120B, TMEM126A, TMEM130, TMEM140, TMEM160, TMEM161A, TMEM164, TMEM208, TMEM214, TMEM223, TMEM234, TMEM258, TMEM33, TMEM39B, TMEM87B, TMEM97, TMPO, TMT1B, TMTC1, TMX1, TNNT3, TNPO2, TOB1, TOB2, TOMM22, TOMM34, TOMM40, TOMM40L, TOMM70, TOP2A, TOP3A, TOPBP1, TOR1A, TOR1AIP2, TP53BP2, TP53INP2, TPI1, TPM3, TPT1, TPX2, TRAPPC11, TRAPPC13, TRIM16, TRIM27, TRIP13, TRIT1, TRMT61B, TRUB1, TSEN15, TSEN54, TSHZ3, TSPAN2, TSPAN3, TSPAN7, TSSK4, TTC1, TTC12, TTC27, TTC28, TTC38, TTC39A, TTC9, TTC9C, TTF2, TTI1, TTK, TTLL12, TTLL4, TTYH3, TUBA1B, TUBB, TUBB6, TUBG1, TUBG2, TUBGCP2, TUBGCP4, TUFM, TWF2, TXN, TXN2, TXNL4A, TXNL4B, TYK2, TYMS, UBA2, UBA3, UBE2C, UBE2L3, UBE2N, UBE2NL, UBE2T, UBE2V2, UBFD1, UBL5, UBQLNL, UBR7, UBXN8, UCHL1, UCHL3, UCHL5, UCK2, UHRF1, UMPS, UNG, UPF2, UQCC2, UQCR10, UQCRC1, UQCRFS1, UQCRH, UQCRQ, URB1, URM1, UROS, USP1, USP10, USP39, USP6, UTP11, UTP20, UTP6, VAMP8, VANGL1, VARS1, VBP1, VCL, VDAC1, VDAC3, VIP, VKORC1L1, VPS25, VPS26A, VPS26C, VPS33B, VPS45, VPS72, VRK1, VRK2, VTA1, VWA2, VWA7, WASF1, WBP2NL, WDFY3, WDHD1, WDR12, WDR3, WDR36, WDR41, WDR5, WDR5B, WDR74, WDR76, WDR77, WEE1, WIF1, WWTR1, XIRP2, XPNPEP1, XPO1, XPO5, XPOT, XRCC2, XRCC5, YAE1, YARS1, YARS2, YEATS4, YIF1B, YWHAE, YWHAH, ZBTB4, ZC2HC1A, ZDBF2, ZFP69, ZFP82, ZGRF1, ZHX2, ZIK1, ZMAT3, ZMPSTE24, ZNF100, ZNF101, ZNF114, ZNF146, ZNF165, ZNF180, ZNF185, ZNF22, ZNF253, ZNF331, ZNF367, ZNF385D, ZNF423, ZNF492, ZNF532, ZNF551, ZNF562, ZNF567, ZNF569, ZNF57, ZNF584, ZNF649, ZNF675, ZNF714, ZNF724, ZNF726, ZNF730, ZNF738, ZNF799, ZNF804B, ZNF814, ZNF845, ZNF85, ZNF90, ZNF93, ZNFX1, ZNHIT3, ZNHIT6, ZRANB1, ZRANB3, ZW10, ZWILCH, ZWINT, ZXDB
Column: 40364_2024_594_MOESM5_ESM.xlsx-SD1C_Combined_DEGs-SYMBOL

Genes (1871): AAAS, AAGAB, AASDHPPT, ABCA10, ABCA13, ABCA5, ABCA9, ABCB1, ABCD1, ABCD3, ABCE1, ABHD10, ABHD11, ABI2, ABI3BP, ABL1, ABRAXAS2, ACAA2, ACACB, ACAD8, ACAD9, ACADL, ACADM, ACAT2, ACER3, ACLY, ACO2, ACOT12, ACOT13, ACOT8, ACSL5, ACSS3, ACTA2, ACTL6A, ACTN1, ACTR2, ACTR3, ACTR8, ACVR1C, ADAM10, ADAM28, ADAMTS6, ADAMTS9, ADAP1, ADGRG5, ADH5, ADK, ADSL, ADSS1, AEN, AGBL5, AGMAT, AHCY, AHSA1, AIFM1, AIMP2, AK2, AK3, AK4, AKT1, AKTIP, ALAS1, ALDH16A1, ALDH18A1, ALDH1B1, ALDH7A1, ALG1, ALG3, ALG8, ALG9, ALOX15B, ALYREF, ANAPC15, ANAPC5, ANAPC7, ANK3, ANKAR, ANKMY2, ANKRD42, ANKRD6, ANLN, ANOS1, ANP32D, ANXA2, ANXA3, AP1AR, AP1B1, AP2M1, AP2S1, AP3M1, AP5M1, APEX1, APH1A, API5, APLP2, APOL3, APOL4, APOO, APPL2, APRT, AQR, ARAP2, AREG, ARFGEF3, ARG2, ARHGAP10, ARHGAP18, ARHGAP20, ARHGAP35, ARID1B, ARID5A, ARL4A, ARL6IP6, ARL8B, ARMC6, ARMCX2, ARMCX4, ARPC3, ARRDC2, ASAP2, ASCC3, ASCL4, ASH2L, ASPM, ATAD2, ATAD5, ATG10, ATG3, ATG4B, ATIC, ATP13A1, ATP13A2, ATP5F1A, ATP5F1B, ATP5F1C, ATP5MC1, ATP5ME, ATP5MJ, ATP5MK, ATP5PB, ATP5PD, ATP5PF, ATP6V0A2, ATP6V0B, ATP7B, ATXN10, AUNIP, AURKA, AVL9, B3GALT1, B3GAT3, B4GALT2, BABAM1, BACE1, BAG1, BAG4, BANF1, BAX, BCAR3, BCAT1, BCAT2, BCCIP, BCL2, BCL3, BCL9L, BCS1L, BEGAIN, BEND6, BEX5, BHLHE41, BICC1, BID, BLM, BLMH, BLTP2, BLTP3A, BMAL2, BMP1, BMP2K, BMP4, BMP6, BOD1, BRCA1, BRIP1, BRIX1, BRPF1, BTBD1, BTK, BUB1, BUB3, BYSL, C12orf75, C18orf21, C1D, C1QBP, C1orf174, C1orf21, C1orf54, C3orf80, C4orf46, C5orf22, C5orf34, C9orf152, CABLES1, CACNA1D, CACNA1F, CACYBP, CAD, CADM2, CADPS2, CALU, CAMK2D, CAMKMT, CAND1, CAPNS1, CATSPERE, CBFB, CBX3, CBX7, CCDC102B, CCDC167, CCDC42, CCDC43, CCDC6, CCDC77, CCNA2, CCNB2, CCNE1, CCNE2, CCNG1, CCP110, CCR9, CCT2, CCT5, CCT6A, CCT7, CCT8, CD33, CD36, CD93, CDC123, CDC14B, CDC20, CDC23, CDC25A, CDC25C, CDC34, CDC42EP3, CDC45, CDC6, CDC7, CDCA4, CDCA5, CDCA7, CDCA8, CDH2, CDH9, CDK1, CDK2, CDK4, CDK6, CDK8, CDKL5, CDKN1A, CDKN3, CDNF, CDT1, CEBPB, CEMIP2, CENPH, CENPK, CENPL, CENPM, CENPN, CENPO, CENPP, CENPQ, CENPU, CEP192, CEP295, CEP55, CEP78, CEP97, CES4A, CFAP210, CFAP70, CFAP91, CHAF1A, CHAF1B, CHCHD1, CHCHD3, CHCHD7, CHEK1, CHMP1B, CHMP4C, CHRDL1, CHST10, CIAPIN1, CIBAR1, CIP2A, CISD2, CIT, CKAP2, CKAP2L, CKS1B, CKS2, CLCN7, CLIC6, CLIP4, CLNK, CLPX, CLSPN, CLUH, CMC2, CMIP, CMTM7, CNKSR1, CNOT11, CNOT6L, CNOT8, CNTN1, COA6, COASY, COG4, COL24A1, COLEC12, COLGALT1, COMMD1, COMT, COPE, COPG1, COPS3, COPS4, COPS5, COPS7B, COPS9, COQ4, COQ5, COQ9, CORO1A, COTL1, COX10, COX18, COX5A, COX5B, COX6A1, COX6B1, COX7A2, COX7B, COX8A, CPA3, CPAP, CPED1, CPNE5, CPSF2, CPSF3, CPSF4, CPSF7, CPVL, CR1, CRELD1, CREM, CRIP1, CSE1L, CSNK2A3, CSTF2, CSTF3, CSTPP1, CTCF, CTDSPL2, CTPS1, CTSC, CWF19L2, CXCL2, CXXC1, CXorf38, CYB5B, CYBRD1, CYC1, CYP2B6, CYP2R1, CYP2S1, CYRIB, CYSTM1, CYTH3, DACH1, DACT1, DAD1, DARS1, DAZAP1, DBNL, DCAF12, DCAF17, DCAF7, DCK, DCLRE1A, DCLRE1B, DCN, DCPS, DCSTAMP, DCTN5, DCTPP1, DCUN1D3, DCUN1D5, DDB1, DDB2, DDIAS, DDX1, DDX19A, DDX19B, DDX56, DEFB129, DEK, DENND2C, DENND5B, DEPDC1, DEPDC1B, DEPP1, DESI2, DFFB, DGUOK, DHCR24, DHFR, DHRS13, DHX15, DHX32, DHX57, DHX9, DIAPH3, DIRAS3, DKC1, DLAT, DLK1, DMKN, DNA2, DNAAF5, DNAH6, DNAJC11, DNAJC12, DNAJC15, DNAJC6, DNAJC9, DNHD1, DNM1L, DNMT1, DNMT3B, DNPH1, DNTT, DNTTIP1, DNTTIP2, DOCK7, DOK1, DOK5, DOLPP1, DONSON, DOP1B, DPAGT1, DPCD, DPF1, DPH2, DPM2, DPP10, DPP3, DPY19L3, DPY30, DPYSL3, DR1, DRAP1, DRC11, DRC8, DRG1, DROSHA, DSCC1, DSN1, DTD1, DTL, DTYMK, DUS1L, DUSP12, DUT, DYNC2I2, DYNLL1, DYNLT5, DYRK3, E2F1, E2F3, E2F7, E2F8, EBF1, EBF4, EBNA1BP2, ECHDC2, EFCAB14, EFTUD2, EI24, EIF2AK1, EIF2B3, EIF2S1, EIF4EBP1, EIF6, EIPR1, ELAVL1, ELFN1, ELK4, ELOC, ELOVL1, ELOVL6, ELP6, EMC1, EMC4, EMC7, EMCN, EME1, EML4, EML5, EMP1, ENDOD1, ENO1, ENOPH1, ENTPD5, ENTR1, ENY2, EOLA1, EOLA2, EPB41L2, EPB41L3, ERAL1, ERCC2, ERCC8, ERH, ERI3, ESCO2, ESYT1, ETFA, ETV3, EVA1C, EXO1, EXO5, EXOC5, EXOC6, EXOC8, EXOSC1, EXOSC8, EXOSC9, EXTL2, EZH2, F5, FADS1, FADS2, FAHD2A, FAM110B, FAM111A, FAM111B, FAM133A, FAM174B, FAM216A, FAM234A, FAM78A, FANCA, FANCB, FANCD2, FANCE, FANCF, FANCG, FANCI, FAR1, FARSA, FARSB, FASTKD1, FAT4, FBXO22, FBXO4, FBXO45, FBXO5, FCF1, FCMR, FDPS, FEN1, FERMT3, FERRY3, FGF7, FGF9, FGR, FH, FHIP1A, FIBP, FIGN, FIRRM, FKBP4, FKBP7, FLNB, FLT3, FN3KRP, FOXM1, FOXO1, FOXO3, FOXRED1, FRRS1, FRY, FTH1, FTSJ1, FUCA2, FUNDC1, G6PC3, GAB3, GABARAPL1, GANAB, GARIN1A, GARS1, GAS2, GAS7, GASK1B, GATA3, GATAD2A, GATB, GCAT, GCDH, GCFC2, GDAP1, GEMIN4, GEMIN5, GEN1, GET3, GFM2, GFOD1, GGCT, GGH, GHR, GIMAP4, GIMAP8, GINS1, GINS2, GINS3, GINS4, GIPC2, GLE1, GLI2, GLI3, GLIS3, GMCL1, GMDS, GMNN, GMPR, GMPS, GNG5, GNPAT, GNPNAT1, GNPTAB, GORASP2, GOT1, GPATCH4, GPD2, GPN3, GPR180, GPR21, GPRASP1, GPRIN3, GPS1, GPX1, GPX7, GRB10, GRPEL1, GRPEL2, GRSF1, GSR, GSS, GSTCD, GSTM3, GTF2A2, GTF2H3, GTF2I, GTF3A, GTF3C2, GTF3C4, GTF3C5, GTF3C6, GUF1, GUSB, H2AZ1, H2BC21, H2BC9, H3C11, H3C2, H3C7, H3C8, H4C14, H6PD, HACD1, HACD2, HACD3, HAS2, HASPIN, HAT1, HAUS1, HAUS2, HAUS6, HAVCR2, HCST, HDAC1, HDAC2, HDDC2, HDIP1, HEATR3, HECA, HELLS, HIGD1A, HIGD2A, HIKESHI, HILPDA, HIRIP3, HK2, HLCS, HLTF, HM13, HMG20A, HMGA2, HMGB2, HMGN3, HMGN4, HNRNPAB, HNRNPF, HOMER2, HOXA2, HOXA3, HPF1, HPGDS, HPRT1, HROB, HS2ST1, HSBP1, HSD17B10, HSD17B12, HSD17B3, HSPA14, HSPA4, HSPD1, HYCC1, HYKK, IARS1, ICMT, ICOS, IDE, IDH2, IDH3B, IER3IP1, IFNL3, IFRD2, IFT25, IFT52, IGF1, IGF1R, IL12RB2, IL15, IL1RAP, ILDR1, ILF2, IMMT, IMPACT, INPPL1, INTS13, INTS2, INTS7, INTU, IPO13, IPO5, IPO9, IQCB1, IRAK1BP1, IRAK3, ITGB1BP1, ITGB2, ITGB3, ITGB3BP, ITGB8, ITPR3, JADE3, JAG1, JAKMIP2, JCAD, JKAMP, JPT2, JTB, KARS1, KBTBD2, KCNA3, KCNJ8, KCNK5, KCNQ5, KCNT2, KCTD5, KCTD6, KDM1B, KDM6B, KEAP1, KHSRP, KIAA1191, KIAA1586, KIAA1958, KIF11, KIF18A, KIF24, KIF2C, KIF3C, KIF4A, KIZ, KLF2, KLF4, KLF5, KLHDC3, KLHL3, KLHL32, KLHL42, KLRG1, KMT2A, KNL1, KNSTRN, KNTC1, KRT25, KRTCAP2, L3MBTL3, L3MBTL4, LAG3, LAGE3, LAMC2, LAMTOR2, LANCL1, LARGE1, LARP4, LARP4B, LARS1, LARS2, LAS1L, LAT2, LCLAT1, LCORL, LDHB, LEKR1, LEO1, LFNG, LGALS1, LIG1, LIG3, LIMCH1, LIN52, LIN54, LIN7A, LINS1, LIPN, LLPH, LMNB1, LNX2, LOXL4, LPAR1, LRAT, LRCH2, LRP1B, LRP2BP, LRP8, LRPPRC, LRRC23, LRRC40, LRRC42, LRRC75A, LRRCC1, LRRFIP1, LRRK2, LSM1, LSM12, LSM3, LSM5, LSM7, LTBP4, LYAR, LYPD6B, LYPLA1, LYRM4, LYZ, MACROH2A1, MAD2L1, MAFG, MAGI2, MAK16, MAL, MAL2, MAML2, MAN1A1, MAP3K3, MAP3K9, MAP4K4, MAP7D1, MAP9, MAPRE3, MASTL, MATCAP1, MATK, MAZ, MBD4, MBNL3, MBOAT2, MCL1, MCM10, MCM2, MCM3, MCM4, MCM5, MCM6, MCM8, MCM9, MCMBP, MCOLN3, MCU, MCUB, MCUR1, MDH1, MDH2, MDM2, ME2, MEA1, MECOM, MECR, MED24, MED8, MEF2A, MELK, MEMO1, MEN1, METAP1, METTL13, METTL24, METTL2B, MEX3B, MFAP3L, MFAP4, MFAP5, MFNG, MGA, MGME1, MGP, MIB1, MICAL2, MID2, MIDN, MINPP1, MIOS, MIPOL1, MIS18A, MIX23, MKS1, MLEC, MLH1, MLLT11, MMD, MMP15, MMS19, MMS22L, MMUT, MND1, MNS1, MORN2, MPC1, MPDU1, MPDZ, MRPL1, MRPL12, MRPL13, MRPL15, MRPL17, MRPL18, MRPL2, MRPL20, MRPL3, MRPL30, MRPL35, MRPL36, MRPL37, MRPL39, MRPL46, MRPL48, MRPL51, MRPL52, MRPL58, MRPL9, MRPS10, MRPS11, MRPS14, MRPS15, MRPS16, MRPS18A, MRPS23, MRPS30, MRPS34, MRPS35, MRRF, MRTO4, MSH2, MSH6, MSMO1, MTA2, MTA3, MTBP, MTERF3, MTF2, MTFR1, MTFR2, MTG1, MTHFD1, MTHFD2, MTMR2, MTOR, MYBL1, MYBL2, MYC, MYG1, MYO1F, MYO1G, NAA10, NAA15, NAA20, NAA38, NAA50, NAALADL2, NADK, NAE1, NAMPT, NAP1L2, NAT10, NAV2, NCAPD3, NCAPG, NCAPH, NCBP1, NCKAP1, NDC1, NDC80, NDUFA12, NDUFA2, NDUFA7, NDUFA8, NDUFA9, NDUFAB1, NDUFAF4, NDUFB11, NDUFB3, NDUFB6, NDUFB8, NDUFB9, NDUFS2, NDUFS4, NDUFS8, NDUFV1, NDUFV3, NEGR1, NEIL3, NELFCD, NEMP1, NET1, NFIL3, NGRN, NHLRC2, NHP2, NIFK, NINJ1, NIP7, NIPSNAP3A, NKAPD1, NKX3-1, NLGN1, NLK, NLN, NME5, NMI, NMT1, NNT, NOAZFP, NOC2L, NOL11, NOL6, NOL9, NOP10, NOP58, NPEPPS, NPR2, NQO1, NQO2, NR2C2AP, NR3C2, NRGN, NRROS, NSL1, NSUN7, NT5DC2, NT5DC3, NTAQ1, NUDCD2, NUDT5, NUF2, NUP107, NUP155, NUP160, NUP188, NUP205, NUP210, NUP43, NUP54, NUP85, NUP93, NUSAP1, NUTF2, NXT2, OBSCN, OGG1, OIP5, OLFML2A, OR3A2, OR51B4, OR52H1, OR52N2, OR52N4, OR56B1, OR8A1, ORAI1, ORC1, ORC6, OSGEP, OSTC, OTOGL, OTUB1, OTUD6B, P2RY13, P2RY4, P3H1, PA2G4, PABPC5, PACC1, PAICS, PAIP1, PALB2, PALLD, PAM, PAQR4, PARD3, PARK7, PARP1, PARPBP, PARVB, PASK, PATJ, PCBP1, PCCB, PCDH17, PCDH9, PCDHB4, PCGF6, PCLAF, PCMT1, PCNA, PCSK5, PCTP, PDCD10, PDCD11, PDCD1LG2, PDCL3, PDE10A, PDE1C, PDE4B, PDE4DIP, PDE6D, PDE6H, PDK1, PDK4, PDLIM1, PDSS1, PDZK1IP1, PDZRN4, PERP, PES1, PFAS, PFN1, PGLS, PGM2, PGM5, PGRMC1, PHB1, PHB2, PHF19, PHF6, PHYH, PI4K2B, PIEZO2, PIGS, PIGU, PIGX, PIK3IP1, PIK3R6, PIM3, PIP4K2A, PIP5K1A, PIPOX, PITPNC1, PKIB, PKMYT1, PKN3, PKP2, PLA2R1, PLAC1, PLAG1, PLAU, PLCL1, PLCXD1, PLD2, PLEC, PLEK, PLEKHA1, PLEKHG4, PLEKHH2, PLGRKT, PLK4, PLP2, PLPPR2, PLSCR4, PLTP, PM20D2, PMS1, PNMA1, PNPT1, POC1A, POGLUT2, POLA1, POLD1, POLD3, POLDIP2, POLE, POLE2, POLQ, POLR1B, POLR1F, POLR2D, POLR2E, POLR2F, POLR2G, POLR2H, POLR2L, POLR3B, POMK, POMP, POMT2, POP1, PPARD, PPAT, PPFIBP2, PPIF, PPIH, PPIL1, PPM1G, PPME1, PPP1CA, PPP1CB, PPP1CC, PPP1R8, PPP2R3A, PPP3CA, PPP5C, PPP6R1, PRC1, PRDM11, PRDM16, PRDM2, PRDX3, PRDX4, PRDX5, PREB, PRELID1, PREPL, PRG4, PRIM1, PRIM2, PRKAA2, PRKD1, PRKDC, PRKRA, PRMT1, PRMT3, PRMT5, PRMT7, PRNP, PRPF19, PRPF40A, PRR11, PRSS57, PSD4, PSMA1, PSMA2, PSMA4, PSMA6, PSMB2, PSMB5, PSMC5, PSMD1, PSMD10, PSMD14, PSMD3, PSMD4, PSMD7, PSMD8, PSME3, PSMG1, PSMG2, PSTPIP2, PTBP1, PTBP3, PTDSS1, PTGER4, PTGES2, PTPA, PTPDC1, PTPN11, PTPN7, PTPN9, PTRHD1, PTS, PTTG1, PTTG1IP, PUM3, PUS7, PUS7L, PXMP2, PYGO2, QPRT, QRSL1, QSER1, QTRT2, R3HDM1, RAB10, RAB11A, RAB11FIP5, RAB31, RABEPK, RABGAP1, RACGAP1, RAD1, RAD18, RAD23B, RAD51, RAD51AP1, RAD51C, RAD54L, RADX, RALB, RAN, RANBP1, RANBP17, RANBP2, RAP1GDS1, RASGRP4, RASSF6, RASSF9, RB1, RBBP4, RBBP7, RBBP8, RBL1, RBX1, RCN2, RELA, RFC2, RFC3, RFC4, RFC5, RFWD3, RFXANK, RHOG, RHOQ, RIC3, RIN2, RIOK2, RMI1, RNASEH2A, RNF11, RNF130, RNF144A, RNF148, RNF180, RNF8, RNFT1, RNGTT, ROGDI, ROMO1, RORA, RPA2, RPAP3, RPE, RPF2, RPL26L1, RPN1, RPP30, RPP40, RPRD1A, RPS19BP1, RPS6KA6, RPSA2, RPUSD3, RRAS, RRM1, RRM2, RSU1, RTL5, RUNDC3B, RUNX1T1, RUNX2, RUVBL2, RWDD4, RXFP1, S100A10, S100A16, SAAL1, SACK1A, SAE1, SAMM50, SASS6, SCAMP1, SCAP, SCCPDH, SCD, SCFD2, SCN3A, SCO1, SDAD1, SDHAF3, SDHB, SDHC, SDSL, SEH1L, SELENOI, SELENOM, SELENOP, SELP, SELPLG, SEMA6A, SEMA6D, SENP1, SEPTIN11, SEPTIN4, SEPTIN8, SERBP1, SERTAD1, SETBP1, SF3A3, SF3B3, SF3B6, SGCZ, SGIP1, SGMS2, SGO1, SGSH, SGTA, SH2D1A, SH3BP1, SH3BP4, SH3BP5, SHCBP1, SHMT2, SHQ1, SIKE1, SIRAL1, SKA2, SKA3, SKI, SKP2, SLBP, SLC16A7, SLC19A1, SLC1A5, SLC20A2, SLC25A11, SLC25A15, SLC25A17, SLC25A19, SLC25A20, SLC25A39, SLC25A5, SLC25A51, SLC27A2, SLC27A4, SLC27A6, SLC29A1, SLC30A4, SLC30A9, SLC31A1, SLC35B1, SLC35B4, SLC35F5, SLC38A5, SLC39A14, SLC39A3, SLC39A9, SLC3A2, SLC44A5, SLC45A3, SLC4A4, SLC4A5, SLC4A7, SLC5A5, SLC5A6, SLC68A1, SLC7A1, SLC7A5, SLC7A7, SLCO1B3, SLF1, SLFN11, SLFN13, SLIRP, SLITRK5, SLX9, SMAD2, SMARCAD1, SMC2, SMC3, SMG5, SMG7, SMG9, SMIM19, SMIM7, SMPD4, SMS, SMYD2, SMYD5, SNED1, SNRK, SNRNP25, SNRNP27, SNRNP40, SNRPA, SNRPB, SNRPB2, SNRPC, SNRPD1, SNRPE, SNRPG, SNUPN, SNX25, SNX4, SNX5, SNX9, SOCS3, SORD, SOS1, SPA17, SPACA6, SPAG17, SPAG7, SPARC, SPATA17, SPATA31G1, SPATA45, SPATS2, SPC24, SPCS2, SPDL1, SPECC1, SPEF2, SPMIP4, SPNS1, SPRTN, SRD5A3, SRM, SRP72, SRP9, SRPK1, SRPRB, SRPX, SRSF1, SRSF10, SSBP3, SSPN, SSR1, SSRP1, ST18, ST3GAL4, ST6GAL2, ST8SIA1, STAMBP, STAP1, STARD10, STARD7, STEAP2, STIL, STIP1, STK39, STOML2, STON2, STOX2, STPG2, STRADB, STT3A, STX3, SUB1, SUCLA2, SUCLG1, SULF1, SUMO1, SUPT16H, SUPT3H, SUSD1, SUV39H1, SUV39H2, SUZ12, SVIL, SYCE2, SYDE1, TAF2, TAF5, TAF6L, TAFA2, TAMALIN, TARS1, TARS3, TBC1D12, TBC1D14, TBCA, TBCB, TBCEL, TBP, TCEAL2, TCEAL9, TCP1, TDP1, TDRP, TEX10, TEX30, TFAP4, TFB2M, TFCP2, TFDP1, TGDS, TGFB1, TGS1, THNSL2, THOC6, THOC7, THOP1, THUMPD2, TIAM1, TICRR, TIMELESS, TIMM17B, TIMM21, TIMM50, TIMM8B, TIMP1, TIPIN, TIPRL, TK1, TKT, TLCD5, TLE4, TM7SF3, TMA16, TMA7, TMCO1, TMEM106C, TMEM120B, TMEM126A, TMEM130, TMEM140, TMEM160, TMEM161A, TMEM164, TMEM208, TMEM214, TMEM223, TMEM234, TMEM258, TMEM33, TMEM39B, TMEM87B, TMEM97, TMPO, TMT1B, TMTC1, TMX1, TNPO2, TOB1, TOB2, TOMM22, TOMM34, TOMM40, TOMM40L, TOMM70, TOP2A, TOPBP1, TOR1A, TOR1AIP2, TP53BP2, TP53INP2, TPI1, TPM3, TPT1, TPX2, TRAPPC11, TRAPPC13, TRIM16, TRIP13, TRIT1, TRMT61B, TRUB1, TSEN15, TSEN54, TSHZ3, TSPAN2, TSPAN3, TSPAN7, TTC1, TTC12, TTC27, TTC28, TTC38, TTC39A, TTC9, TTC9C, TTF2, TTI1, TTK, TTLL12, TTLL4, TTYH3, TUBA1B, TUBB6, TUBG1, TUBG2, TUBGCP2, TUBGCP4, TUFM, TWF2, TXN, TXN2, TXNL4A, TXNL4B, TYK2, TYMS, UBA2, UBA3, UBE2C, UBE2L3, UBE2N, UBE2NL, UBE2T, UBE2V2, UBFD1, UBL5, UBQLNL, UBXN8, UCHL1, UCHL3, UCHL5, UCK2, UHRF1, UMPS, UNG, UPF2, UQCC2, UQCR10, UQCRC1, UQCRFS1, UQCRH, UQCRQ, URB1, URM1, UROS, USP1, USP10, USP39, USP6, UTP11, UTP20, UTP6, VAMP8, VANGL1, VBP1, VCL, VDAC1, VDAC3, VIP, VKORC1L1, VPS25, VPS26A, VPS26C, VPS33B, VPS45, VPS72, VRK1, VRK2, VTA1, VWA2, WASF1, WBP2NL, WDFY3, WDHD1, WDR12, WDR3, WDR36, WDR41, WDR5, WDR5B, WDR74, WDR76, WDR77, WEE1, WIF1, WWTR1, XIRP2, XPNPEP1, XPO1, XPO5, XPOT, XRCC2, XRCC5, YAE1, YARS1, YARS2, YEATS4, YIF1B, YWHAH, ZC2HC1A, ZFP69, ZFP82, ZGRF1, ZHX2, ZIK1, ZMAT3, ZMPSTE24, ZNF101, ZNF114, ZNF146, ZNF165, ZNF180, ZNF185, ZNF22, ZNF253, ZNF331, ZNF367, ZNF385D, ZNF423, ZNF492, ZNF532, ZNF551, ZNF562, ZNF567, ZNF569, ZNF57, ZNF584, ZNF649, ZNF675, ZNF714, ZNF726, ZNF730, ZNF738, ZNF799, ZNF804B, ZNF814, ZNF845, ZNF90, ZNF93, ZNFX1, ZNHIT6, ZRANB1, ZRANB3, ZW10, ZWILCH, ZWINT, ZXDB
Column: 40364_2024_594_MOESM5_ESM.xlsx-SD1C_Combined_DEGs-ENSEMBL

Paper: PMC11069214 (part 2 of 4)
